Source: Rummagene, which extracts columns of genes from supplementary tables. Genes are given as human symbols even where the study used another organism, and not in the table's order.

Genes (8): APOB, BRCA1, BRCA2, LDLR, MLH1, MSH2, MSH6, PALB2
Column: v1.xml-Table_2-Condition_and_gene

Paper: PMC13505400
